Gene lists read by software from the paper's tables and supplementary files (Rummagene). Names were converted to human gene symbols, whatever the organism studied; row order is not kept.

Genes (571): CA2, DNA2, POLR1A, GFPT2, CHEK2, NME4, RNASEH2A, CDC45, TP53BP2, CHEK1, CCNE1, WNT5B, PPP2R2C, MAGI1, RAPGEF4, ACOX1, PFAS, ACSL5, DVL2, PLK1, FGFR1, FGF22, PLAAT3, MAPKAPK3, CSNK1D, PPP1CC, TFDP2, GMPR, CCNA2, FOXO1, BIRC5, STAG1, WNT7A, F2R, PLA2G4E, GABARAP, LIG4, EGFR, MCM2, GALK1, ADCY9, ME1, SPHK1, BUB1B, CAT, KITLG, ORC5, SORBS1, DCLRE1C, CANT1, GMPPB, PDE3A, ACSL1, PRKAA1, PLTP, PRKCA, E2F3, PPP3R1, FZD7, NR1H3, POLE4, NAGK, MET, CCN2, CSF1R, PTEN, CDKN2C, ALDOA, CDA, POLD4, FZD5, SKAP1, ID2, HTR7, RBKS, CA13, POLD1, FBP2, GNG11, GTF2H1, EFNA5, ADCY6, RAD23B, IKBKG, ITPR2, GLUD2, POLR2B, ENTPD3, TIAM1, ID1, AR, DOCK4, MAP2K3, ERCC1, PAK4, YWHAB, STK4, ORC1, GNB2, CDC26, ITPA, PPP1CA, RFC5, MCM5, TALDO1, UBC, SMAD2, PPP2CA, ITGB1, CUL4A, HDAC2, AMOT, STK3, CDC6, RAP1GAP, PPP2R5B, PARD6B, BMPR1A, FOXO4, PDE7B, PLK4, ARAP3, SOD2, ANGPT1, GDF5, P2RY1, RRM1, E2F2, IGF1R, TYMS, POLE, TK1, STAT3, BNIP3, PDE4B, RASGRP3, CDC27, PDE5A, BCAR1, IL6, XPA, IRS1, XRCC6, RFC2, G6PC3, BIRC2, EIF4B, NHEJ1, CMPK1, CAMK2G, AKT2, DERA, PAK3, POLR2L, SIPA1L3, TGFB1, PDGFA, PRKD2, POLR3B, PDE6G, CPT1C, CCND1, GTF2H3, DDB2, PLK3, TCF7, FBXO5, CCNB3, RAP1B, CDKN2D, NGF, AK4, PDE1C, RELA, CA8, SLC27A5, NME3, RAPGEF6, CTNNB1, NME7, APOC3, TLN2, VEGFA, WNT11, PCNA, BIVM, TGFA, PLD2, RAD21, ERCC2, NOS3, CUL1, EREG, GUCY1A2, AK1, PLCG2, PPP2R5A, KLF2, EPHA2, MAPK8, AKT1S1, BCL2L11, YWHAQ, BBC3, POLD3, PPARG, PDE4A, MYC, ENTPD4, CALML5, POLR1B, ORC6, OLR1, PRKD3, NFKB1, ETS1, WNT5A, ERCC5, GNAS, PDGFD, GABARAPL1, TP73, RPA4, CAMK2D, BTC, WNT3A, CPT1A, USP7, VASP, SERPINE1, POLA2, RASSF1, TGFBR2, PRKACA, NPR2, ATG12, PRKAB1, FZR1, CREBBP, FOXO6, PAK2, CCND2, SIPA1L2, TXNRD1, DUT, LEF1, GAB2, MCM4, POLR2A, ATIC, LPAR5, RASGRF1, POLR2F, PTPN11, WNT9A, LPAR1, PRIM1, ADORA2B, GRB2, RASSF5, RAC2, RAPGEF5, RASA2, CA3, XRCC5, GSK3B, BRAP, CDKN1A, ACTB, FOXO3, SCD5, TSC1, CYB5R3, PATJ, FYB1, PAPSS2, SOX2, NPR1, RPTOR, FABP6, ANAPC1, FGF13, CDK4, KDR, BMP6, S1PR1, EGF, UGDH, CBLC, PIK3R3, FBXO43, GPI, RNASEH2C, NCK2, PLCG1, HBEGF, NFATC2, FGF11, RPS6KA1, AK2, RAF1, MAPK12, MRAS, FADS2, HEXA, ANAPC11, FGF5, ALDOC, POLR2C, UAP1L1, RHOA, PRKAG2, GLI2, CAMK2A, CDKN1C, CMPK2, PDE6A, PRKDC, KRIT1, MAPK10, POLR2J, MAGI2, FZD1, CCNB2, PPP3CC, ABL1, CETN2, PTGS2, PPAT, PIK3CB, NRG1, MCM7, POLR2G, LPAR4, PDGFRB, PFN1, ESPL1, DTYMK, PAICS, ULK1, MAD2L1, TGFB2, SIRT1, VEGFB, THBS1, DDB1, BUB3, WNT6, PPARD, POLE3, CA9, E2F5, CDKN1B, RGL1, RENBP, PFKL, E2F1, SKP1, RASAL2, CCNG2, MDM2, DPYD, RGL2, TBK1, RASGRP2, RBX1, LIG1, SPHK2, SMC3, AK5, RFC1, KSR1, SNAI2, MAPK13, TSC2, NUDT16, CDC25A, WNT4, CAB39, CDH1, GNAO1, ELK1, HDDC3, ENPP1, RIN1, RASSF6, INSR, RRM2, POLR3C, RAP1A, GALE, TEAD2, AGAP2, CAD, DHODH, AXIN2, RGS14, HDAC1, ZBTB17, CASP9, CDKN2B, ARAF, MLST8, ILK, TLN1, PDGFC, CDC14A, SGK1, PLA2G4C, TFDP1, FGFR3, CDC20, CPEB1, RPA1, TCF7L1, ANGPT4, CA12, POLR2E, FGF18, ADCY7, CUL4B, MAPK11, CDC7, CSF1, SMAD7, HK1, SMAD4, PDE4C, SETD7, NT5C3A, PTK2, GNAI2, GADD45B, MTOR, SMC1A, RRAGB, ANAPC13, PAK6, NT5M, EP300, SLC27A2, DLG1, FEN1, PAK1, CDC16, RPS6KA2, PPP1CB, WNT2B, MAPK3, ADSL, BCL2L1, PKMYT1, ITGA2B, ITGB2, PPP2R1B, ANAPC2, TYMP, WNT10B, MCM6, NTPCR, UGP2, NRAS, MAD1L1, MAPK1, POLR1F, ERCC6, RAPGEF1, GFPT1, GNG4, ENTPD2, PARD6G, NT5C2, UPRT, PGM1, PDE8A, HKDC1, RHEB, NRG2, GNB3, POLR3H, VEGFC, SFN, RAG1, ACSL3, PGM2, ACOX2, RB1, NT5C, SCD, WNT3, CTNND1, NUDT9, RRAGA, CYB5R2, CYP27A1, G6PD, FABP4, TNF, RBL1, POLD2, HK2, AFP, MCM3, WNT10A, GDA, POLR3D, PDGFB, PGM3, JUN, ABL2, DVL3, UCKL1, FZD2, FGFR2, EFNA1, RASA3, HPRT1, CRB1, CAB39L, PFKP, GMPPA, POLA1, PDE6D, SGK3, FPR1, ANAPC5, RALA, RAC1, XDH, MAP2K6, IL7R, PPP3CA, ANGPTL4, FGF2, LLGL1, RFC3, BMPR2, POLR1H, NGFR, PIK3CD, RAPGEF2, AFDN, ADORA2A, YWHAH, RAPGEF3, CCNE2, SCP2, MPI, STK11, GNAI3, YWHAE, FZD8, ACTG1, LPAR2, RPA2, SH2D2A, DCK, TCF7L2, PGD, RPA3, NT5E, APRT, TXNRD2, TNFSF10, SLK, GNE, CAMK2B, AURKA, DLG4, HOMER2, PKM
Column: 41598_2017_19010_MOESM14_ESM.xlsx-LN2_vs_LN3-Unnamed_228
Caption: of each CoGE related to each 8 + 2 hallmarks. See also Supplementary Tables **7A**  Supplementary table 7A

Genes (670): ATP6V1H, GNG11, SKP1, GNAI3, COL6A2, AKT2, MFNG, FZD8, PRKCQ, CAMK2B, FGFR3, CADM3, CACNA1C, DCTN4, CUL1, MME, ENO2, RELA, SIAH1, NEDD4L, SLC46A1, DKK1, JUN, ADCY7, HLA-DMA, KDR, AP2A1, RAC1, NFATC3, CXCL10, PFKFB3, ITGA3, ARRB1, CLDN9, PDGFRB, PDGFC, TRPV6, NOTCH3, CXCL9, CX3CL1, RASA3, WNT6, WNT10B, PDGFB, ADCY9, KAT2B, AVPR2, SMAD4, SPHK2, CLDN23, PPP2CA, PIK3CD, PRKACA, VWF, COL4A1, NAPEPLD, ITGB8, DCTN2, CACNA1S, CACNA2D1, CALD1, EFNA5, KCNJ2, PRKCE, CUL2, CXCL1, CTSA, PVR, GNA11, HLA-DQB1, CACYBP, NGF, CD274, MAGI2, SH2D2A, IL23A, CD22, RAP1B, CACNB1, SCNN1A, PFKFB1, PTK2, ALDOA, NAPA, DYNLL1, IRS1, SOCS3, DAG1, CLDN16, KITLG, BMP2, ARHGEF11, F11R, NTNG1, ATF4, FGF5, FZD5, UQCR10, SOCS1, PRICKLE2, IL12A, ELK1, MAPK12, NEGR1, EPOR, TNF, PDGFA, STEAP2, STEAP1, SOCS5, SPP1, EGFR, CACNG4, TFRC, LEF1, PFKL, COL5A2, PFKFB4, TRAF1, GAS1, NCF1, EEF2, MT1H, DNM2, PDCD1LG2, ALAD, DAGLA, ATP2B1, SPRY2, TBK1, ARHGDIB, MYL2, IL4R, CALML5, THOP1, PLA2G4C, ACTB, IL20, HSD11B2, LNPEP, SERPINE1, FOXO4, LAMA2, SELPLG, COX5A, PIAS1, STK36, MLKL, ADRB2, RGS2, CD86, NOTCH1, PIK3R3, DNM1, ABL2, TNFRSF1A, CTBP1, COL1A2, ATP6V0A2, DTX2, LFNG, CLTC, LAMA5, TBL1XR1, MTOR, ATP6V1E1, SOCS7, RBPJ, CADM1, PPARD, PRICKLE1, FECH, WNT3A, PLCG1, CDKN1A, ITGA2, RASGRP2, CCL5, CD58, ESR1, PTGS2, SDC4, IFNGR1, SPRED3, GRK5, CCR10, PIAS2, EGLN1, FAAH, STAM, UNC13B, AGRN, HLA-DOB, TRPM7, FZD1, LRP6, IL13RA2, SPRED1, NGFR, TPM2, ELF5, MYL9, JAK3, WNT4, NFASC, GNB2, CBLC, LAMB3, DAAM2, CFLAR, MYLK2, NPR1, RAPGEF3, ITGA5, THBS2, FRAT2, ELOC, BIRC3, CACNG7, WNT5B, GAB2, COL1A1, FTL, PRKCD, CLTB, MYLK, WNT2B, CLTCL1, HES1, CD38, SLC11A1, SLC30A1, HSPG2, FZD7, KCNJ12, COL3A1, TAB3, PPP2R1B, MAPK1, FZD2, PPP2R2B, DAGLB, ATP6V0D2, ATP6V0E1, TF, LAMA1, ATP2A2, MAPK3, SOCS2, PIK3CB, SLC9A6, BRAP, STK4, ADORA2B, NECTIN3, RGL1, NEO1, CTNNB1, PPP1CA, ATP1B1, CCR2, CREB3L1, RASAL2, PPOX, KSR1, ITGAV, VEGFA, AGT, DYNC1I1, COL6A1, PAK3, GNB3, STAT2, PDK1, JAM2, EFNA1, HKDC1, VANGL1, WNT11, NFKB1, CDH5, ADRA1D, TBL1X, CREB5, FTMT, ABL1, RAPGEF4, MAPK8, CAMKK1, PAK1, HLA-E, JAK2, VDR, MAPK13, MAP2K6, FYN, NRAS, CXCL11, GABRE, DCTN6, UGT1A6, PAK6, TIAM1, PLAAT3, CTNNBIP1, GSK3B, ALCAM, TPM3, AVPR1A, CAMK1, GRK3, TNFRSF1B, MAP3K7, UROS, TCF7L1, CAMK2D, ATF2, IL24, OXTR, GUSB, RHOA, ARNT, FGF22, THBS4, WNT7A, HLA-A, HLA-B, CCL20, LAMB1, SLC9A3, MAPKAPK3, EPHA2, SNAP25, IL21R, ITGB2, DYNC2H1, ITGB1, PTPN11, FGF18, IL6ST, IL6, ICAM2, NTNG2, FGFR1, RAMP2, RIPK1, PRKAG2, UROD, SPRED2, COX6B2, GLI2, PPP3CA, CDH1, TIMP1, CSF3, RAC2, ATP6V1F, SPRY4, IL7R, MMP9, TCF7L2, RGL2, FGF13, GABRA2, KCNMA1, MYL6B, LYN, ITGA9, PDGFD, IL15RA, CD44, PIM1, CAMK4, NR3C2, CXCL2, MMAB, CAMK2G, FGFR2, NOS3, VCAM1, ITGB4, GUCY1A2, STX2, RIN1, CD40, GNAO1, MAML1, COL4A4, HK2, MAPK11, CASP9, NLGN2, NRCAM, ITGA7, GAPDH, CSF1, IL20RA, RASGRF1, PRKG1, SIGLEC1, LAMC2, RAMP1, ADRB1, TLR4, BIRC2, PRKAA1, WNT5A, JAG1, DTX3L, RAB23, IL12RB2, ACTG1, RAB11B, JAK1, JAM3, DNM1L, VAV1, STAM2, ATP2B4, SLC40A1, CREM, IRF1, SCN1B, STAT4, SLC9A1, ITGA1, NCOR2, ADRA1B, THBS1, GLI3, HK1, ATP6V1C1, AP2A2, MYLK3, CPOX, UNC13A, PTCH1, IFNAR2, FGF11, NFKBIB, PGAM5, ACE2, ETS1, CLCF1, ITGA10, NCAM2, CXCL3, SDC3, PTK2B, THBS3, GNAS, HTR7, AXIN2, CCR7, HCCS, CACNG8, PTPRF, IKBKG, GNA12, PPP1CC, CREBBP, VEGFC, PAK4, NSF, PPP3R1, DVL3, TAB1, STAT6, SDC2, WNT3, TNC, PRKAB1, ITPR2, RASA2, MEF2C, SPRY1, MET, GNG4, LAMC1, SUFU, BAG4, NOD2, NECTIN1, CACNA2D2, PPP2R5A, CACNA2D3, SLC8A1, ATP1B3, CNTF, COX10, RAP1A, CSNK1D, MRAS, RASGRP3, MYL6, EDN1, BCAR1, PPP1CB, DYNC1LI1, BCL3, CXCL8, GABRR2, ARHGDIA, PAK2, PPP2R5B, ANGPT4, NKD2, HLA-DRB1, CYBB, FOSL1, CISH, CCL28, HLA-C, TCF7, APH1B, VCAN, PLD2, HMOX2, PRKCA, VANGL2, GP5, NCAM1, ATP6V0D1, ATP6V0E2, FGF2, HDAC2, CAMK2A, MT1M, HLA-DRA, TNXB, SLC31A1, CXCL12, FRAT1, TRPM2, PFKFB2, IL11, WNT10A, PPP2R3A, MAP3K8, DNM3, MT1E, FOXO3, BCL2L1, TAB2, CD47, SLC11A2, CCND1, SFN, ROCK2, CXCL16, IL22RA1, SPHK1, NHERF2, IL2RG, EGF, GNAI2, EP300, GRK2, AFDN, MAP2K3, DTX4, WNT9A, CNTN1, STAT3, AQP3, L1CAM, CLTA, DTX3, FN1, EGLN2, COX4I1, ANGPT1, ARAF, ARHGEF12, IL1B, RALA, PGK1, SGK1, ADORA2A, DYNLL2, PTPRM, NPR2, INPP5D, HMOX1, NLN, UQCRQ, IL20RB, CDH2, CLDN4, MAG, ALAS1, CDH3, MAPK10, MYC, KCNJ1, ITGA2B, CNTN2, DVL2, PLCG2, PRLR, NUMBL, PPP2R2C, ATP6V1A, COX6C, TPM4, MMP7, LIFR, CSF1R, SMO, INSR, IGF1R, HDAC1, ITGA6, IFNAR1, ADCY6, VEGFB, LAMA3, MKNK2, CLDN1, ITGA4, RASSF5, EARS2, BAMBI, RAF1, RBX1, CDH4, ITCH, PTPN6, DLL1, COX5B, CDKN1B, SDC1, RUVBL1, PTGIR, ICAM1, ATP7A, IFNGR2, COL5A1, AP2M1, NFATC2, SOCS6, SLC18A2, RAB3A, RYR1, SLC39A4, PPP3CC, SFRP1, RASSF1, CASP7, ITGB7, PREX1, FAS, PLA2G4E, FTH1, CCND2, PDHB, MAML2, UQCR11, OCLN, TRAF5, SLC2A1, ITGB6, MYLK4, AP2S1, RAPGEF5, GRB2, GRK1, CNTNAP1, MAPK7, MGLL
Column: 41598_2017_19010_MOESM14_ESM.xlsx-LN2_vs_LN3-Unnamed_230
Caption: of each CoGE related to each 8 + 2 hallmarks. See also Supplementary Tables **7A**  Supplementary table 7A

Genes (1741): RCAN2, BRK1, SNRPD1, EPB41, COL13A1, THRA, CA3, PSMD3, EARS2, CDC27, MARS2, PSD4, WNT5B, HEXA, YARS1, NKD2, ATP6V1H, ATP1B1, STX2, PIGK, COL5A1, CFL1, MYL2, SNRPC, SOCS5, CX3CL1, PABPC3, COMT, CACYBP, NSF, DVL2, UBA7, PDE6G, PRKCE, CUL1, UFD1, PIGT, EPOR, ERBIN, ATP6AP1, GXYLT1, LAPTM5, DCTN6, BCL10, PPARG, EIF1AX, RET, EPN2, RAMP2, LAMA5, TIRAP, PIWIL2, GALNT4, CREB3L1, THOC1, NUDT16, CARD11, ACSL1, B4GALNT1, FBXO2, EPS15, FZD2, RPS16, TRPV3, RPP14, GALNT10, HSPG2, GRB2, ANAPC2, SNRPB, TRAF1, PSMA7, PPP3CC, DNAJC3, P2RY1, FLT3LG, BAIAP2, CTSB, CCNA2, GALNT3, LMAN2, F3, PTGS2, PTAFR, SRSF9, MYL6B, CCDC12, ADRA1B, CASP9, ARRB1, CNOT7, NFATC2, PAK2, PPP2R2B, PSMB4, PAK6, PLD3, CD47, GABRA2, CASP7, CSF3, PIAS1, DDX3X, EPHB1, AP1B1, CHMP3, IFNAR1, UBE2O, MRPL32, SCD5, PRCP, UBE2J1, ADCY6, DHX15, PDHB, HLA-DOB, SLC38A5, HUWE1, PPP2R3A, UBC, PPP3R1, LAMP3, SEMA6C, UBE2QL1, PIP4K2C, PSMD6, TNFRSF21, PRKCSH, RGS3, TRPC1, STIM2, TICAM1, CFD, TJP2, PAFAH1B3, SMNDC1, TWIST2, ITGB7, FRAT1, TLR3, MFNG, IL1A, EIF2B1, LIFR, SYMPK, SGPP2, POP1, HLA-E, ATP6V0D2, DARS1, VAMP3, KCNN4, CASP1, PROS1, PLA2G4C, EGLN1, TENT4A, SLC9A1, CCNB2, ARPC3, EPB41L3, TPP1, PRPF3, ILK, PSMC3, SPRY1, TF, B3GNT5, SLC1A3, BCL2L1, CHERP, GALNT1, SDC3, AP3D1, AQP1, CYP27A1, B3GALT4, ACVR1B, SSTR2, P2RX6, ENO2, BAG4, UBE2R2, NUP62, UNC13A, P4HB, DKK1, DDX5, GALNT14, OR56B4, RAPGEF4, ELF5, STT3B, PSMC5, AGAP2, TPH1, PLA2G15, HDAC1, SEMA3F, TIAM1, VEGFC, TUBB3, RPS14, PHKB, ST3GAL4, A4GALT, SEMA4F, CCL28, SPCS3, ID2, NCAM1, CXCL3, RPP25L, VASP, NODAL, ICAM2, MED4, PIK3CD, POLR2A, NUP133, THOC5, IGF2R, IL12RB2, SLC4A2, INSR, ICAM1, DYNC2H1, PLCG1, VAMP8, CDC26, NXT1, SEMA3D, CFB, PRICKLE2, IL20, ALG14, WWP2, MYH14, GPAA1, CHMP4C, SDC1, UBA52, HSP90AB1, EFNB2, CREBBP, TUBB, SLIT2, FGF5, TGFB1, KIF5C, TRPV6, NPR1, SMAP2, CAMK2D, TENT4B, TNFSF9, ALYREF, KIF5B, F5, B3GLCT, PIK3CB, KCNQ5, FES, RPL22, RPL6, CACNA1C, UBQLN2, CCR2, RIGI, RAPGEF3, RPLP1, COL18A1, SRRM1, EPHA5, MALT1, NXT2, CR2, ITGA2B, HLA-DMA, DPYSL2, UBE2C, TRAM1, MRPS11, BMP6, KPNB1, ATP2B1, FRAT2, PPP3CA, STING1, DCP1B, COL12A1, ARNT, SPRED2, PIGM, KEAP1, PDGFC, SUMF1, GGA2, RPL3L, SEC31B, BAG1, PTEN, SEMA7A, F8, STAT2, GAA, ROCK2, HERC2, CREB5, PLAT, CANX, PATL1, AP3B2, TNF, SRGAP3, ITGA4, SEC11C, SEC31A, TCF7L2, NECTIN4, LBP, DAG1, B3GALNT1, CALML5, SLC27A5, SEMA4A, RPLP2, AP1S2, ADRB2, NTNG2, AP2S1, C1R, CHRM3, MAOB, STX6, IL1B, RNF125, QRSL1, CHRNA5, PGK1, TRPA1, PLPP1, PPP1CC, EHD1, TRPM8, COL5A2, TGFBR2, CGN, AP3S2, NEO1, FZD8, TWIST1, SPRY4, FLNA, CHRM4, GP5, IL17RB, ANK1, MAP3K1, SERPING1, KITLG, GNAS, AVPR1A, SKP1, CDKN1A, RPN1, SF3A1, ABL1, PFKFB4, PREX1, PTGER3, MRPL28, CLDN1, CALR, BTG2, ST6GALNAC6, PIGV, ATP6V0D1, AP2A1, CLCF1, EIF3B, COL7A1, PIK3R3, POLR1A, POM121, TUBB2B, ACP5, APOC3, MARCKSL1, FLNB, PIP5K1C, TRA2A, CARS2, ACVR1C, PPP2R1B, NEU3, TLR4, CAPN1, RPL13A, HK1, RPP30, BRCA1, PAK1, PIP5KL1, LYN, TNFRSF6B, ANAPC5, SPTAN1, CUL2, TNFSF10, TNFRSF25, VAPA, FGF2, SMAD4, MCOLN1, ALG1, VIPR1, GIPR, NAGA, EIF4B, ACACB, DNM2, C2, PSMB8, CA8, PFKFB3, EPHB2, CDKN1B, SPRY2, STRAP, RYR1, PLTP, SH2B3, CYBA, AKT2, SF3B1, RHEB, LUM, AP3B1, BMAL1, GBA1, PSMA5, AVPR2, DIS3, EDAR, SSH1, CTSS, CXCL16, RAF1, WNT6, PPP1R15A, SNRPA1, CD86, UPF3A, ITGAE, NR1H3, RAE1, BAMBI, SEMA3C, IL1RAP, ERN1, DIAPH1, ITGB8, STUB1, ATP2B4, POLR2J, FST, EIF4A2, SSH3, MRPL15, ACER2, PUF60, PIGA, ALG5, ALG9, YES1, TBK1, ITPKC, MAPKAPK3, NAPA, PSMA4, CAMK2A, EPN1, POFUT1, P2RY6, PPP1R1B, BAK1, SERPINF2, CD38, EPHA2, LIMK2, ITCH, ACTG1, CAMK4, RASGRP2, PSMC4, MAPK10, TP73, ARHGEF4, EZR, PTPN11, NCF2, FUT4, TARS1, ORAI2, TAB2, ATP6V1A, ITGB4, FARS2, ADCY7, AGA, ADORA2A, PFKP, PLXNB1, PARD6G, M6PR, RAB3B, MME, GRIK2, MED13L, SSR1, DVL3, SH2D2A, ANAPC13, SARS2, MRPL1, MAPK7, CLDN4, PABPC4, WNT3, RAB11FIP4, CUL4B, LPAR4, IL2RG, HOMER2, SHANK1, FGFR3, ME2, NPY5R, CLDN9, IL15RA, UBA2, GNA12, SEMA3A, TNXB, DNAJA1, ETS1, POFUT2, CLOCK, POM121C, CXCL1, TIMP1, SIGLEC1, CD14, PLAAT3, DCPS, LDHD, SEMA4D, MED1, POLR3C, RPN2, DLG1, TUBA1B, DNAJB11, RASSF5, C1GALT1, ACE2, BTG1, ABLIM3, WNT5A, SF3B4, EPHA1, LAPTM4B, CALB1, ACSL5, EPHA3, EXOSC9, SRSF3, SELPLG, U2AF2, GRIN2D, GRK3, MYC, GADD45B, NAA38, POLR1B, PRKCD, NLRP3, NPR2, IRAK3, CCR7, CA9, CKAP4, HLA-DRB1, LAMC2, IRAK1, ITGA3, PLRG1, UBE4A, SEC61A1, SLC1A5, POLR1F, PLD2, ST6GALNAC5, CFI, SYF2, INPP5D, CHST10, FOXO3, JAK3, UBE2G1, SF3B2, B4GALT3, IKBKG, GNA11, OR9A4, PRPF31, DNM3, CASK, RPS15, MRPL3, TBL1X, ITGAX, NUP153, SRPRB, DLG4, GABARAP, CDC40, AP4M1, NCF4, HSPA1A, MAG, GEMIN5, KCNMA1, MGAT1, RGS9, ITGA2, ARAP2, DCTN2, LPCAT2, SNF8, CFH, CD63, FZD7, FZD1, RAC2, TNFRSF9, PDGFA, ATF2, GUCY1A2, PDK1, EXOSC6, CARS1, CCL5, GPR156, EFNA5, PPP1CA, PLK1, ARHGEF12, HTR7, DLAT, BEX3, AMOTL1, UBE2Q1, YWHAE, DOCK1, CRB3, CXCL8, EIF4A3, RABEP1, IL18, SKIC2, THBS1, MRPL17, FGD3, NAGPA, ALCAM, RPS20, RPL5, WWP1, LSM4, MEFV, NOG, TNFRSF11B, TRA2B, MMP7, CFLAR, HSPA5, F2RL1, CLTCL1, AQR, POMT1, IRF5, RAB11B, IL1R1, INPPL1, THY1, FABP6, FMR1, WFS1, B3GNT3, TLR6, EEA1, LCK, MEF2C, CLTC, GABBR1, SEC23B, CTBP1, TBL1XR1, RRBP1, CNTN2, LAMP1, RBL1, PRPF19, MAGED1, ARHGEF7, EIF3F, USE1, PDGFB, PSMD13, CCR10, SMPD1, MED16, UBE2Q2, GDF5, PLPP2, HNRNPA1L2, SIL1, FGF13, TRIP6, TNFSF15, COL6A1, SMAD9, CHMP5, IL6ST, ROBO1, NUDT16L1, PPIF, NEDD4, PLA2G4E, ROBO3, OR51B5, RPS9, NUP54, IFIH1, HKDC1, TMSB4X, UBE2N, ACVR1, SLC12A2, ANGPTL4, HLA-DQB1, LEF1, MMP2, PSMD4, SRSF7, CD3E, ALG2, SRSF6, FYN, TIMP3, RHOBTB2, SGMS2, DOLK, LY96, ITGA1, RPL8, CD58, ATP6V0E1, SAR1B, ANK2, HK2, PRKCQ, JAM2, ENTPD4, FLNC, KDR, EIF2AK1, GXYLT2, C1GALT1C1, MBTPS1, RCHY1, SGSH, PKMYT1, SH2B1, GRHPR, STX18, IFNGR2, GLRA2, RHOBTB1, PTPRF, POLR3H, FZR1, HOXD10, MAPK11, RASGRF1, AP1M1, RPL10, ACTN4, NPY1R, RPS10, NUP214, TRIM37, SNRPF, CXCL12, TLN1, THBS3, EHD2, SRP14, ARAP1, STAM, SORT1, PDGFD, SOCS3, NUP155, ABLIM2, ACAP1, IL21R, NRAS, C2orf15, MARCHF6, UNC5B, SGPL1, UBE3A, CDC20, POLR2F, UBE3C, JAM3, NFASC, TFPI, CNOT1, L1CAM, FGF18, LLGL1, UBE4B, LSM5, RHOA, BCAR1, ST3GAL1, WNT2B, MRPL27, RPS23, RPP40, NCF1, CTSO, DNAJA2, CACNA1S, UGGT1, OLR1, PSMB2, SAR1A, GALNS, ACAT1, TNFRSF10A, ALG12, NGFR, F11R, ARAF, EIF3J, GAB2, MDM2, MDH1, ZMAT2, SLC1A1, IRS1, GLA, DIS3L, ITGB1, NTN4, SLC16A2, VCP, CXCL11, COL9A3, SH3GL1, NAGLU, PSMD2, DCTN4, VANGL1, GLO1, MAVS, SF3B3, TBC1D4, HGS, CD46, CNGA1, THBS2, ARAP3, CARD9, NFKBIE, STT3A, LFNG, MAP3K2, RAB11FIP2, MAGI1, TGFB2, SRGAP1, CLTB, RAD23B, MRPS18C, CERS3, SLC11A2, PIGS, TNNC2, SPP1, PIGZ, MGAT4B, EGLN2, BAX, SRGAP2, GABARAPL1, PSMB9, GNS, CTSF, PLCG2, DDX20, CTTN, RUFY1, MYH10, TNFRSF1A, DNAJC6, PDE1C, CHMP6, ITGB2, ARHGDIA, SFRP1, DLD, IL22RA1, SLC38A1, OTUD5, PAFAH1B1, CLTA, FH, TOB1, POLR2C, SORBS1, B4GALT1, FGF22, ARSA, VCL, AMPH, THBD, MC1R, JAK2, THOC3, GEMIN4, SF3A2, OCLN, CTNND1, TAB3, DDOST, EPHA4, DNASE2, ATP6V0B, GLS, HARS1, NUP98, RBX1, MGRN1, ALDOA, MAP2K6, PDCD4, TNFSF14, EDEM3, CPEB1, EDA2R, MAP3K8, WNT4, ST3GAL2, SSR4, EIF3C, PTCH1, CYFIP2, ACER3, DCN, RAMP1, DPAGT1, ADRA1D, TUBA4A, XRN2, EPHB4, TUBB4B, PDCD1LG2, CHPT1, LAMA2, SOCS7, DHX8, NCOA1, YOD1, GNAO1, CNGA4, LAMB1, MRPS16, HBEGF, NTF4, ASAP3, SLC33A1, FAS, EPN3, STAM2, DDX46, FBXW7, MGAT4A, DHX38, DARS2, XPO1, GNAI3, PFN1, RAB31, RIPK1, ITPR2, TBXA2R, COL4A4, HNRNPA3, WBP11, POGLUT1, PRPF6, CCL20, HSPA4L, MRPS2, MAN1B1, HTR1D, NTNG1, RBM17, PIP4K2A, PARP1, CLDN23, COL1A1, IL20RB, KIDINS220, PRSS3, CDH2, DHX16, CTSH, MYL6, FPR2, ADORA2B, MAPK1, LAMA1, MYLK3, BIRC3, CDH1, LRP6, TJP3, AGRN, CXCL2, PRKG2, TLR2, MRPL12, WNT7A, INHBB, ELAC2, LDLR, NCAM2, COL17A1, SCARB2, IL13RA2, KCNE3, CLDN16, HLA-C, FZD5, UBE2D4, SMN2, PPIL2, WNT10B, MGAT5B, MYLK2, SHANK3, RPL4, WNT10A, KAT2B, DDB1, RNF7, PTPRB, ESR1, UNC13B, UBOX5, MET, KCNQ4, GNAI2, S1PR1, FUT3, AP1S3, TLN2, MED24, MAPK12, PSMD11, PDCD6IP, INHBE, PVR, CDC16, MRPL14, BMPR2, CDC5L, BIRC2, AFDN, TRIP12, COL1A2, NEDD4L, SCN1A, F12, MRPL16, RAB11FIP3, CD44, ATP6V1E1, ARHGDIB, EGFR, IL4R, NUP107, HPSE, LTBP1, ELOC, ITGAV, IL7R, XBP1, TNFRSF1B, IRF1, PAK3, WARS2, JAG1, MKNK2, AQP3, EHD4, ATF4, CA2, IFNGR1, TNFRSF8, GALNT12, STAT3, PSMB1, PDE5A, FN1, DIAPH3, TXNDC5, IKBKE, RPL39, WNT11, WASF3, PCBP1, CAMK2B, RPS6KA2, DDB2, PPP2R5B, PATJ, MRPS15, MTOR, PYCARD, FADS2, PPP2R2C, RPS6KA1, NTRK2, MFSD8, PTK2B, RBM22, GANAB, IL6, ANGPT4, TNFRSF18, CDH3, VAV1, ANGPT1, FUCA1, PSAP, CDKN2B, PAN3, RAC1, OXTR, GTF2I, UBE2J2, ASIC1, PARVA, TACC3, COL15A1, STAT6, CASC3, TLR1, EPHB3, UBE2D2, POP7, ATP6V0A2, ETV7, VPS37C, SPCS2, RGS2, PARD6B, PRPF8, IFNAR2, TXNL4A, MYLK, FGFR2, TFDP1, PTGS1, POLR2G, STIM1, POLR2B, GEMIN7, PLAA, LPAR1, SLC18A2, PRKACA, PIGW, VANGL2, SPHK1, DMBT1, PRLR, CALD1, NRP1, SNAP25, PARVB, GNAL, THBS4, TCERG1, S1PR5, SNAI2, PARS2, LDLRAP1, TBXAS1, CD59, VPS37B, HLA-B, ENAH, SOCS2, ABAT, IL1R2, RARS2, CDK4, ACOX1, PIGG, P2RX7, PHAX, SPIRE2, GNB2, EDC4, FGF11, ENPP2, PLEKHO2, NR3C1, FOSL1, VEGFA, GRM3, ST3GAL5, RNF185, PHKG2, GLUD2, WNT9A, HSPH1, ELK1, HMOX1, HNRNPK, GALNT6, SLC9A3, CYP2J2, HNRNPU, ITGA10, CEPT1, CSNK1D, PDE3A, MAP3K7, ZNF274, COL3A1, RPL11, PGAM5, SMAD2, NPFFR2, HNRNPM, ST6GALNAC1, CACNA1E, GRK5, HDAC2, SEC62, DYNC1I1, TAAR1, TACR1, PSMD12, AP1M2, AP4E1, SDC2, LAMP2, NGF, NCOR1, CD247, MAPK13, MOGS, PIN1, NFKB1, POLR2L, POP4, ALOX5, RBMX, EIF5B, GNA15, POLR1H, DIO1, CXCL9, CNTNAP1, PTPN1, IQSEC1, PIAS2, DAAM2, STAT4, FPR1, MAD1L1, UBE2A, FUT1, HSP90B1, YKT6, KCNJ12, ADRB1, SF3A3, ZFYVE16, B3GNT4, UBE2L3, SCD, NPC1, PTK2, CA12, SMAD6, HARS2, CD70, P2RY2, BMPR1B, DYNLL2, MID1, EIF3I, OR52E2, SPRED3, ITPKB, PSTPIP1, PLXNA2, SMPD4, CHMP2A, IL24, F2R, SF3B5, TNFSF13B, SCP2, ABCA2, ATP6V0E2, NEGR1, SLC25A5, PDE6A, SLIT3, PIP5K1A, ARHGAP35, NOD2, CUL3, MAPK3, SIN3A, EFTUD2, ALG10B, PTPRM, RDX, NCK2, PLXNA1, OR2W3, EHD3, CPT1C, RPL32, SNRPE, CACNA1I, ALG11, BCL3, TUBA1A, DPM1, POLR2E, PLCD3, THRB, LPAR2, BMP2, PTPRJ, GJA1, ABLIM1, DDX23, RAB11FIP1, ALOX15B, GSK3B, MARCKS, SEMA4G, LAMA3, SRP72, CSF1R, IQGAP1, PKM, SEH1L, WNT3A, NUP50, FUT2, PPP2R5A, ACOX2, EGF, MYH15, GRK2, ARPC1A, VCAM1, CNOT9, LAMB3, EEF1A2, RPS5, CLN5, EXOC3, HERC4, PIGX, NSFL1C, NOS3, MYH9, PSTK, VCAN, ATG12, TEC, COL4A1, DPP4, MRAS, EPB41L2, GABRE, S1PR3, RPL15, CNOT8, MAOA, UBE2L6, TNFRSF19, NTF3, JAK1, TBKBP1, EIF4G1, PDIA4, ATP6V1C1, ACAT2, TUBB2A, PIWIL4, SOCS6, KCNJ2, SIAH1, BMPR1A, COL6A2, TCF7, HAGHL, CTNNBIP1, PSMB7, ANAPC11, SEMA3G, CLCA2, CBLC, MAD2L1, PIM1, LTB, SLC2A1, GNB3, RPP25, PRKG1, MUC7, COL9A2, CYP4X1, ZYX, TJP1, PTGIR, FGFR1, SERPINE1, PLAUR, ADCY9, LAPTM4A, HAGH, GABRR2, HERC3, MEF2B, EFNB1, POLR3D, EIF3CL, NRCAM, PDIA3, SLC6A11, MLKL, CHRNB1, EFNA1, USP8, GCNT3, PFKL, SPRED1, PIGB, SH3GL3, ACSL3, PRKCA, PPP2CA, DDX42, ISG15, MRPL23, JUN, CD22, SNRPD3, TUBA1C, ITGB6, RHOD, IL23A, DHX36, MRPL20, CCNB3, IGF2, GAPDH, ID1, PABPC1L, CRYAB, PDIA6, C3AR1, ARFGAP3, ID3, OS9, CCND2, PTGFR, MYLK4, GRK1, PABPC4L, FAU, SART1, SUMO3, SRSF2, PAK4, HSPA1L, CPT1A, PSMD1, GLB1, DNAJB12, ATP6V1F, CA13, NOTCH3, IL20RA, PLPP3, CDH5, HTR1B, CARD6, GCNT2, ITGA5, PIGQ, FOLR1, NDC1, PLCL1, CDC34, AXIN2, CNTF, PTGER4, PSMD14, UPF2, CTNNB1, FBXO4, MPDZ, ME1, RPS27A, SAE1, TRPV4, TGS1, NECTIN3, NFKBIB, RAB3A, HLA-DRA, CDH4, AAAS, ATP2A2, ACACA, DYNLL1, CD68, RANGAP1, IL17RA, RELA, ERC1, PLAU, SEC61B, DNM1L, CAMK2G, IGF1R, SRPRA, CYBB, BAG2, SEMA5B, GNG4, ATP1B3, DNM1, ITGA9, RAPGEF1, EIF4G2, HSPA9, CUL4A, SOCS1, TNC, C1S, TSC2, CISH, UPF3B, NOTCH1, CADM1, ARHGEF11, SMURF2, MPHOSPH6, E2F5, GTF2IRD1, AP2A2, RARS1, NCOA2, AP1G1, SNAP29, CADM3, VWF, HAP1, TCF7L1, PPP1CB, PFKFB1, VEGFB, VDAC1, UBE2E3, OR2S2, UBR5, GNPTG, NFATC3, NLGN2, SNRPB2, FABP4, EIF3A, KLHL13, AKR1B1, CTSZ, SEC61G, CD40, SP1, CXCL10, NECTIN1, PFKFB2, RUVBL1, SLC27A2, AZI2, CERS4, MTREX, TFRC, PITX2, CCND1, RANBP2, SLC3A2, PSME3, SMAD7, ETV6, CD274, LMO7, DAB2, PRDM4, LAMC1, RPS27L, SH3KBP1, CNOT2, FBXO6, SPHK2, DYNC1LI1, SDC4, SNRNP200, SRSF10, FRS2, SLC8A1, PRICKLE1, GUSB, ACSS2, FARSB, PRPF40B, PLXNC1, IL11, ST3GAL3, FER, SEC11A, NUP205, AGAP1, PDGFRB, SEMA6B, PTPN6, MAGI2, RPL27A, EPHB6, EPB41L1, MAP2K3, DDX6, HLA-A, BTG3, MAN1A2, MAPK8, ANAPC1, SNAI1, NUP85, EP300, VDR, GNG11, MMP9, EDN1, SNRNP70, VDAC2, SGMS1, B4GALT5, SSR2, ACTB, ST6GAL1, RAP1A, EEF1A1, XIAP, SMO, IL12A, MYL9, PPARD, CNTN1, AP2M1, SRSF1, SKIC8, CDC25A, POLR3B, GALNT7, NPLOC4, ITGA7, HDAC3, ASAP1, TRAK2, GALNTL6, GATB, OR2AG2, TAB1, APP, LPAR6, LPCAT4, UBA6, AGPS, RAP1B, TNFRSF10B, RAN, NFKB2, SRP9, ACVR2B, ARFGAP1, SLC11A1, CSF1, KL, BDNF, SEMA5A, CTSA, FOXO1, ITGA6, RPL36, BCL2A1, GCNT1, TRAF5, EIF3G, ST6GALNAC3
Column: 41598_2017_19010_MOESM14_ESM.xlsx-LN2_vs_LN3-Unnamed_232
Caption: of each CoGE related to each 8 + 2 hallmarks. See also Supplementary Tables **7A**  Supplementary table 7A

Paper: PMC5792437 (part 62 of 66)
